Source: Rummagene, which extracts columns of genes from supplementary tables. Genes are given as human symbols even where the study used another organism, and not in the table's order.

Genes (7): ARID1A, CDH1, ERBB3, KRAS, PIK3CA, TP53, YES1
Column: v1.xml-TABLE_3-Unnamed_0

Paper: PMC6644702
